Paper: PMC11284802
Source: Rummagene, which extracts columns of genes from supplementary tables. Genes are given as human symbols even where the study used another organism, and not in the table's order.

Column: jm4c00962.nxml-Table_6-Kinase
Genes (10): CDK7 CLK1 CLK2 CLK4 CSNK2A1 CSNK2A2 DAPK2 DYRK1A HIPK4 PHKG1
